Paper: PMC7202602
Gene lists read by software from the paper's tables and supplementary files (Rummagene). Names were converted to human gene symbols, whatever the organism studied; row order is not kept.

Column: pone.0232084.s005.xls-I-I_the_biomarker_of_BAT_proteins
Caption: and lipid metabolism, protein synthesis and apoptosis (detailed information is provided in S4 and **S5**)  BAT protein pathways, functions and associated predicted biomarkers.(XLS)  Click here for additional data file
Genes (274): KRT14, UBQLN1, PTBP1, SOD2, FSCN1, CRIP1, NPM1, NAP1L4, PEBP1, TF, GPI, FGB, AK1, NME1, PC, HSP90AA1, CSAD, TSN, H1-0, GC, CLU, PDLIM5, ARG1, PSMA2, AHSG, TNNT1, ALDOA, ADK, B4GALT5, HNRNPU, CASQ1, TTR, GSN, MYH7, ATP2A1, MBP, ACADVL, GPD1, KRT5, CRYAB, PDK2, CASP3, ADIPOQ, PRDX5, DPYSL3, CD14, TARDBP, S100A9, ADAM17, DECR1, RPL6, P4HA1, PDGFRB, MYH9, CFB, FN1, ACAA2, GPX3, ARIH2, SNCG, HNRNPDL, A1BG, DNAJB12, LDLR, ATP1A2, LYZ, CYTH1, POSTN, ACOT11, JUP, RPS3, MYL12A, HMGCS2, RIPK1, UBA2, ARHGEF1, ALDOC, CNPY2, PDHB, SERPINA1, TAX1BP3, CFH, TPI1, PLG, ACTN2, LMCD1, ABCB7, ERG, CA2, CST3, AFM, CD38, TNNC2, ARHGDIA, PCK1, AHCYL1, CTSD, EGFR, REXO2, PDE4DIP, FLNA, IGFBP5, YWHAG, HADH, DES, LDHB, CPT1B, AKAP12, FKBP1A, UCP1, CD47, FTL, ACADM, CD34, CDKN1B, APOE, MFN2, BAX, METAP2, PDCL, LDHA, VIM, FLNB, APOA1, PDHA1, ANXA1, MB, PFKFB1, EIF3C, F11R, ANPEP, TNNI2, ZFP36L2, ITGAM, PPP1R3A, HNRNPUL1, HSPG2, ARPC5, CKM, PRDX6, RCC1, HPX, SLC2A4, ACAT1, SERPINC1, AZGP1, PDLIM1, VCAM1, PTPRC, ATP6V1B2, LCN2, CPOX, PON1, UBAC1, LGALS3, CD36, NNMT, OPTN, MME, IL6ST, ATP1B1, IKBKB, PSAP, ZYX, PGAM2, ANXA2, HMGB2, HSPA5, TXN, PPM1B, HTT, PVALB, GHITM, RANBP1, EIF4B, GSTO1, F3, PFKM, ACADL, CD68, MAPT, MICALL1, CASQ2, ITGA2B, SERPINA3, SF3B3, B2M, SEC24A, GLUD1, PPP1R2, MRPL9, SPARC, F2, EPHX2, ACSL1, TPM3, ALB, PKM, ACLY, KDM1A, ADRM1, COMT, PDLIM7, RAB6A, PDCD4, TPD52, KARS1, PNPO, FGA, CSPG4, CALR, PLEC, KRT19, ISOC1, RPS24, ICAM1, DDX17, GAPDH, SMTN, DDX5, KRT7, HADHA, HUWE1, LETMD1, RBP4, RTN2, XDH, ALDH2, ANKRD2, NPEPPS, ENO2, LTF, FDFT1, MYH10, ENO3, PLS3, ANXA3, AHCY, CPT2, HADHB, EPB41L3, VBP1, TLN1, FBLN1, PFN1, TPD52L2, YWHAH, VCL, FTH1, UCK2, MED21, VTN, APOH, KHSRP, FGFR4, MYOZ2, MPDZ, APP, GSTP1, CTSC, FABP3, ALDH6A1, NSF, AMBP, LPL, AKR1B10, ACAA1, ETFB, ACADS, SND1, MYBBP1A, IRF4, HP, C9
